Paper: PMC7205786
Gene lists read by software from the paper's tables and supplementary files (Rummagene). Names were converted to human gene symbols, whatever the organism studied; row order is not kept.

Column: JCMM-24-5274-s006.xlsx-工作表1-Supplementary_Table_2_Differentially_expressed_genes_in_mRNA_sequencing_in_U-2OSCISR_cell_line
Caption: U‐2OSCISR cells (Figure 3B). All differentially expressed genes were listed in Tables S1 and **S2**  Table S2  Click here for additional data file
Genes (484): IL27RA, FBXO6, MT2A, ZWINT, NRAP, PAGE2, PKMYT1, APIP, MED8, ZFHX2, WDR70, RAB4B, ZNF778, USP9X, NOTCH1, ATP23, PLK3, EVPL, LMBR1L, DEFB4B, FLNC, COX17, ZNF622, VKORC1L1, EEF2, EPHA3, NPIPB3, SLC20A1, AMN, MCOLN2, RFC5, DDR1, RLN1, DOK6, NPIPB5, ALG9, OTUD1, MCL1, PTBP1, SYNCRIP, MIGA1, DDX18, SRPK2, TTC7B, DR1, CALB2, ZNF132, ZNF451, SNX5, BRCA1, MTPN, NELFE, RBM46, CDKN1C, VTA1, SF3B3, GLRA3, ANKMY1, ZNF318, CDC50A, AASDHPPT, LYZ, RAB20, SNRPG, CBL, EVA1A, MAF1, DIO1, FAM217B, KARS1, PMM2, WDR36, KISS1, NUP88, MMP8, FBXO45, AP5S1, ISLR2, LIPJ, H1-10, UQCRC2, HS3ST3A1, SLC5A10, SLA, ANKRD11, DESI2, EBNA1BP2, B3GNT4, CTSC, SPINK1, RNF24, SPZ1, HEY2, ID1, GABRA3, EVX1, MASP2, PTPRH, AOX1, ANKRD1, FBN2, OR5L2, SLX4IP, PTPN12, NME2, RAMP1, LAMA1, CRB3, KBTBD8, TRABD2B, LYRM9, CDK1, FAM89B, PLP2, BCL7C, CARD9, PRDM4, SNRPA, RIC8B, S100A12, E2F2, GGH, SLC2A1, CHN2, EFS, ATG4D, PLIN4, TMEM52, GRIP1, PAX3, PLCE1, COL5A2, NIF3L1, LIN7B, INO80, TRIM25, VSTM2B, SGCB, PCMTD1, RAF1, TNNT1, PDIA4, MYEF2, DGKD, PI4K2B, NR2F1, PDRG1, CFHR2, LTBR, AKR1C2, RPS12, ADCY7, ZNF780A, CCDC47, KDM5A, BPI, DYNC1LI2, EFR3A, BIN3, KIF23, REST, ZFYVE19, YWHAG, TXNDC11, ZNF768, DLX6, EIF3A, GPSM2, GLYCTK, RANBP9, PHYKPL, CSPG4, ZZEF1, PRR11, MRPL34, PCOLCE, LAPTM4A, ADGRA3, WIF1, RNF5, PAGE2B, CDC42EP1, ANAPC5, CCDC63, LAMTOR4, KCNE4, MMUT, G3BP2, MAP2K7, VSTM2A, PPOX, ZNF248, VAC14, DNMT3A, PSMB6, TRA2A, FOCAD, ERRFI1, GALC, HOXC13, NR2F2, ONECUT1, ZNF304, SKA2, DSN1, RHEB, PDK2, RPS6KB1, MAP9, NLGN2, CDK9, PRAMEF4, PPARA, SZRD1, TMED6, OSBPL5, NUDT5, CXCR1, DROSHA, SMARCE1, HADH, SHPRH, PDE5A, GDAP1, SPI1, SYNJ1, PXT1, RTN2, PLAC8, RFX4, NAGA, TRIM51, CLN6, RAB5C, MPLKIP, SYNGR3, DDX21, KLHL42, TBC1D3B, CDH6, ERCC4, XCL1, KDM5B, CEACAM19, MTHFD1, RALA, IFI6, SMIM2, NCAN, SEC13, ITM2C, PLEKHJ1, GLI3, MYSM1, RBM3, CCDC90B, NABP2, HAO1, STOX1, CTPS1, TMEM33, ZNF37A, FOXP1, APOL2, SCPEP1, GANAB, ARFIP2, NSD2, BTBD16, MORF4L2, ART5, C8orf76, RPRM, DIPK1B, PARP4, MYH9, OR14A16, LCN6, SDHB, VRK3, CALML5, SPCS2, CD44, PPP2R3C, OR1B1, MDK, SPATA31D1, PDIA6, DHX9, PRDM10, KRTAP19-3, OR10H1, LMF1, KIF18B, TRIM41, PTGS2, KIF2C, YBX1, ARL17B, WNK4, CAV1, RAD17, PSME4, KRTAP1-5, TREH, GNA12, SLC25A13, LDHA, PSPC1, NPPB, KIAA1328, DOCK10, DPYSL2, YARS2, DOC2A, NOP16, GUCD1, ISG20L2, ZNF566, GNAS, KTN1, ANXA3, DMD, PDCD6, ODC1, FHOD1, FH, PCBP3, GPX4, KIF11, ECHDC3, MED31, HDAC9, AMZ2, RNF217, SAP30, DHDDS, OR1J2, WNT1, SH3BGRL, UQCRB, ALDOC, NUDT14, PRDM9, EPB41L2, MRPS10, ZC3H13, PLP1, RICTOR, MRPL22, PHACTR3, ATOH7, PTBP2, KLK10, CDK8, TCF3, UBE2Z, BTLA, TOP2A, ATP6AP2, NUP98, MED6, MYH7, H2BC5, GRAMD1C, PGBD4, CREM, BRDT, GC, TSPAN19, ZDHHC6, SERPINE3, EIF4EBP2, RPL38, ZFP36L2, SEC14L3, DEFA1, XPO4, SHC2, UBR7, MT-ND1, BCCIP, DIPK1A, UPP1, GOLM1, TBX19, H6PD, ACTN1, ZFP36L1, RNASE8, TGFB2, IDH1, MYBL1, MIB2, NPBWR2, ZBTB21, LEMD2, C1orf35, HTR1F, ANKRD20A1, APC, CCT5, UBE3A, TMCO1, WAS, RCAN3, NUDC, SH3BP4, DYNC2I2, FGF10, SLC31A1, NCR3LG1, CCDC69, RND2, CDCA5, STPG1, RCOR1, MBOAT1, POLG, SMARCC2, RPLP1, CCDC88A, F2RL2, BNIP3, GDPD1, HNRNPM, POTEC, PRKG2, ARMH2, CAPZA1, NCEH1, IGF1R, PPP1R9A, FBL, CBY3, MINDY4, ZNF587B, GABRE, DBP, RAP2B, SETD7, IGF2R, RIPOR1, DIP2C, FHL2, RCHY1, N4BP1, PFDN1, UBR4, PHF1, ICA1, SRSF7, XPO6, STX17, SETDB2, ENO1, PRPS1, PHLDA2, SLBP, ZGRF1, RIMOC1, YTHDC2, POU6F1, PET117, TTC5, LNPEP, WDR90, POU2AF2, MRPS11, ZNF425, TAF9B, PRB2, XYLT2, RASD2, GUCY1A1, GAS6, MUSK, WBP11, CDK5RAP2, FGFR4, BAK1, TGFBI, FCGR2B, PGM2L1

Column: JCMM-24-5274-s005.xlsx-工作表1-Supplementary_Table_1_Differentially_expressed_genes_in_mRNA_sequencing_in_MG-63CISR_cell_line
Caption: the control U‐2OSCISR cells (Figure 3B). All differentially expressed genes were listed in Tables **S1**  Table S1  Click here for additional data file
Genes (592): APOL6, RAB13, ABCA1, FBXO17, ALDOC, FASTKD4, MEST, ARL10, RNF103, GREM1, ILF2, SH3BP2, CNN2, ATG4C, LMBR1L, GPR137C, KPNA5, BCL7B, TIMP1, DOK6, ZNF433, PRKCD, DENND5A, ZNF185, DERL2, PLCB4, ATP13A3, DBN1, MYH10, CPA4, CCDC93, CCDC39, TGM2, DYNC2LI1, ZMAT3, ACTG2, CELF1, MET, ZFP36L2, MCM4, PTGES, EEF2, PPFIA4, ISCA1, MRAS, ACTG1, CDYL2, LAP3, NOL4L, YIF1A, TPM4, ZNF37A, AKIRIN1, RABL3, DIPK1B, TLL1, ATG4B, E2F2, MOB1A, BCL2L13, G3BP2, DESI2, B4GALT5, HSPD1, RAD51AP1, RPL26L1, PPME1, TSLIG3A, EIF1AX, ZNF317, CTTN, CDC42SE2, CCT5, FAM234B, UGDH, DHPS, SAR1A, USP33, GABRE, HIPK2, SLC35B2, ZNF677, NMD3, ZSCAN29, DNAJC9, GPX4, VGLL3, PCDH7, PNPLA2, MYDGF, TGFB2, MAFF, S100A10, NDST1, GNAS, KLHDC3, TMEM192, MYADM, ZCCHC3, B3GALT2, GANAB, PIK3CB, CLIP3, FBXW7, AOX1, EIF5B, HSP90AB1, ZBTB4, MCAM, NATD1, DCLK2, PPP1R15A, DNAJC4, ZW10, PLAUR, SEMA3F, FBXO9, NMB, ATP6V1D, WBP11, MPP7, ARSJ, THOC6, RAP2B, PEX6, TPRA1, FKRP, IER5L, GDAP1, RHOB, CENATAC, TPM2, ADGRL2, RELN, TGFBI, COL5A2, STAG2, SLC16A3, ZDHHC16, MYBL1, TBC1D5, ODC1, TMEM109, NFKBIA, RAD23A, SNAPC1, SLC7A1, UACA, AASDHPPT, PPP1R14B, SUMO3, DIP2C, ZBED4, POLR3D, ATL3, GRINA, MSRB3, ANXA6, KIF1C, CDK1, PLA2G12A, PTBP2, FBXL5, SOCS2, ACTL6A, IFRD1, PCDH10, UBE2Z, VEZF1, APOL2, TRIB3, BCAP31, PDCL3, EFNB2, ATP7B, GPD2, MCM2, PRICKLE3, IFITM1, GTF3A, SQSTM1, FAM171A1, HOXB9, LAPTM4A, DDIT4, RHOBTB3, STMN3, RAB6A, STIL, ZNF471, FLNC, BCL7C, RIDA, LRIG1, F3, DMD, PHACTR4, SH3RF2, ITPR2, NLRX1, CLNS1A, ERCC4, ANAPC5, DNHD1, ENO1, TMEM33, FZD2, KLF2, SH3BP4, CAVIN3, BLOC1S2, PHLDA1, XBP1, IER3, HDGF, PSPC1, RAVER1, SLC26A6, MED13L, IL6ST, GNG4, NPPB, RAF1, CRISPLD1, NNMT, MIB1, SH3RF1, PRDX4, ZSWIM9, PDK1, CD44, CDKN1C, R3HCC1, DDAH1, HDAC1, RPL11, HACD3, ARHGEF16, MGAT5B, RIMOC1, POLE2, MCCC1, NR2C2AP, KLHL42, ACTR2, SMARCC1, CHML, MAST3, PIM1, CDK8, SNIP1, MYEF2, ANTXR2, H3-3B, CORO1C, TBC1D2, PLEKHJ1, CDC42EP3, UQCC3, EPB41L5, WDFY1, BHLHE40, RPA1, PTPRJ, NQO2, CTPS1, RAB20, SPOCD1, GATAD2A, TTC7B, SLC31A1, FYCO1, DIAPH1, ATG4D, NOLC1, GTF2H3, GXYLT1, TPI1, EPB41L1, SPTSSA, ADAMTS12, NUDC, MRPS34, LMOD1, BMF, ELK4, KIF5C, GPRC5B, ZNF804A, NXPE3, TFPI2, FN1, PDK2, DHX37, ZDHHC3, ALG9, SPTY2D1, PEAR1, ADAM32, AGTR1, TPCN1, LRP11, TIMM17A, PLAC8, PTBP1, SH3D19, COL4A2, DYNC2I2, MSL1, DFFA, NEXN, SERF1B, IFT27, BAK1, MT-CYB, CERS5, CDK15, ZNF587B, CDK7, SSU72, HDGFL2, PLPPR3, RRP12, ILRUN, EEF1A2, COPG2, NUDT21, HARS1, PAQR5, TSPYL2, LDHA, SERTAD4, WDR1, TACC3, MYH14, PUM2, SIRT1, BCAT1, MED6, ZFP91, AK4, MT-CO1, BNIP3, CCDC86, PI4K2B, MEX3A, DENND3, ZFAND2B, SLC12A8, H2BC5, SUDS3, ACTN1, KRT80, AIF1L, NUDT16, SHLD2, CLEC11A, BNIP3L, BAZ1A, VPS4B, SEC23IP, PGK1, RC3H2, DDX1, AFG3L2, EFR3A, KIF3C, SLC7A11, FGF2, ANKRD12, TOP1MT, MFN1, TRIM62, STAT3, PABPC4, HS6ST1, MT-CO2, SF3B1, SPOPL, COL3A1, EVA1A, TARBP1, MRPL34, SAMHD1, CDC25A, PLRG1, PTGR2, GPR137B, ZNF623, CCN1, RPS6KB2, SEMA3D, DKC1, INIP, S100A16, NUP50, POLR2M, NUP62, PIDD1, RAD17, PALLD, DNAJC6, DUSP3, PHLDA2, PLXNB2, HNRNPF, SH3BGRL2, GCH1, RAB5C, ST6GALNAC4, HMGN2, FBXW2, PDCD10, FILIP1L, DESI1, HSPA14, PKD2, RAPGEF1, TJP2, GPRC5A, TMEM63B, CPNE2, MMP15, SLC25A13, CXCL12, SLC16A9, STING1, DROSHA, GAS6, MYL9, MBNL2, SLC25A6, PNMA1, HELLS, EPN1, MYH9, ELOA, SFI1, BAG4, UQCC1, ZNF445, NAV3, MAP2K1, ICMT, COLGALT1, FGF1, FBN2, ARRDC2, EIF3B, MESD, TTC9, G0S2, DNAJC8, CCBE1, PHF5A, AP1M1, CCDC47, TPRG1L, CMSS1, CCND1, MARK4, BACE1, PTDSS1, GALNT3, H2AC6, CD82, ARL8B, WDR45B, SRF, SLC16A2, EIF4EBP2, ZNF292, TMEM38B, THBS2, TEX261, PEA15, MT2A, TRIM56, GBP1, LPP, ADAM10, ME1, PKP4, PSG4, YBX1, YWHAG, LFNG, SV2A, TCF3, EGFR, RAB8B, GLDC, TLE6, LPAR1, CRIP2, NEGR1, LSM14A, FADS3, PPP2CA, MAP1B, CAV1, OGFR, NFKBIB, MT-ND4, TECR, ITGA2, CFAP263, PEX26, LMNB2, ZC3H15, EDIL3, RHOA, KIF11, WDR55, IGF2R, TNFRSF1A, KIF3B, TEX2, PLEKHA2, RCC1L, HDAC9, CTPS2, ZMIZ1, SYNJ2BP, OTUB1, TAF15, FAM32A, TOP1, ADAMTS5, SKA2, BMS1, PLOD1, MIGA1, EIF3F, LMNA, CEP19, ARL1, NIPA1, TCOF1, IPMK, RNF217, HMOX1, GPR176, PTPN11, CDC25B, ZNF594, SERPINE1, PIK3R3, NPIPB5, ALPK2, LSM14B, ARL6IP5, AGO3, PCIF1, BEX1, IRAK1, RICTOR, UNC5C, FKBP4, PDZD4, NUDT1, RGS19, RAP2A, PARP4, NR2C1, NAA20, ZNF428, MACROH2A1, PLAGL2, EARS2, NUF2, ABR, ADAMTS1, MED12, POLR1A, SREK1, SETD7, NABP1, LIPE, KISS1, PDE4D, PDXDC1, ID1, PDE1C, TUFT1, UGCG, RPRD1B, MT-ATP6, RCC1, AGPAT2, CYBRD1, UBP1
